Paper: PMC3976706
Source: Rummagene, which extracts columns of genes from supplementary tables. Genes are given as human symbols even where the study used another organism, and not in the table's order.

Column: v1.xml-Table_2-Gene
Genes (7): ATF4 ATF6 BAX BCL2 DDIT3 EIF2AK3 ITPR3
